Paper: PMC9022978
Source: Rummagene, which extracts columns of genes from supplementary tables. Genes are given as human symbols even where the study used another organism, and not in the table's order.

Column: BCJ-479-581.nxml--PARP
Caption: against viral infection” (Biochem J. (2021) 478:4071-4092) would like to correct an error in **Table 1**  Summary of PARP role in viral infectionsPARP1PARP5a/bPARP7PARP9PARP10PARP11PARP12PARP13PARP14
Genes (8): PARP1, PARP10, PARP11, PARP12, PARP14, PARP9, TIPARP, ZC3HAV1
